Source: Rummagene, which extracts columns of genes from supplementary tables. Genes are given as human symbols even where the study used another organism, and not in the table's order.

Genes (17): ADAMTS10, ACSBG2, MYO1F, NRTN, FUT6, NMRK2, RGS3, OAZ1, SH3GL1, DUS3L, ZAP70, ABHD17A, ANP32B, TCF3, DOT1L, SCAMP4, REXO1
Column: 41598_2017_Article_16557.nxml--Candidate_genes_Nearest_genes
Caption: in Table 2. Six intergenic variant SNPs were associated with the SYF trait (Table **3**)  Positional candidate genes categorized by function for common detected SNPs from two methodsTCF3Upstream 14 kb of AMHLOC101748229DOT1LSCAMP4OAZ1DUS3LZAP70MYO1FADAMTS10ACSBG2REXO1NRTNDownstream 40 kb of ADAMTS10Upstream 7 kb of ANP32BNMRK2ABHD17ASH3GL1ANP32BSNORD37RGS3Upstream 15 kb of DUS3LUpstream 15 kb of OAZ1Downstream 5 kb of DUS3LFUT6—

Paper: PMC5703906
